Paper: PMC12418391
Source: Rummagene, which extracts columns of genes from supplementary tables. Genes are given as human symbols even where the study used another organism, and not in the table's order.

Column: gkaf867.nxml-Table_4-Target_RNA
Genes (5): CLOCK MECP2 MRPL20 UBP1 XBP1
